Paper: PMC9532385
Source: Rummagene, which extracts columns of genes from supplementary tables. Genes are given as human symbols even where the study used another organism, and not in the table's order.

Column: 42003_2022_4028_MOESM4_ESM.xlsx-Supplementary_Data_6-Unnamed_1
Caption: A supervised machine learning classifier based on XGBoost33 and **1**  Supplementary Data 1-10
Genes (99): ADNP AFAP1 ANKRD50 ARL10 ATAT1 BACH2 BZW2 CASK CCDC112 CD24 CDC42EP3 CRMP1 CTTNBP2NL DAAM1 DBN1 DCAF12 DCHS1 DCX DDAH2 DLG5 DOK4 DPYSL3 DPYSL5 DRAXIN EPHB2 F2R FAM117B FAT4 FBN3 FBXO30 FGD1 FNBP1L GPR161 H3C11 HDAC2 IDH1 IGSF3 IL17RD INTS7 ISLR2 JPT1 KDM1A KDM5B KIRREL1 KLF7 LRCH2 LRRC3 LRRC55 MEX3B MLLT3 MPZL1 MYCN N4BP2 NKAIN1 NKIRAS2 NNAT NSD2 PAFAH1B3 PAK2 PANX1 PBRM1 PLEKHG2 PRRC1 PTPRO RCBTB2 RND3 ROBO1 RSPRY1 SLC44A5 SLCO5A1 SOX11 SOX12 SOX4 SRGAP1 ST8SIA2 TMEM131L TMSB15A TRIM24 TSKU TTC28 TUBB TUBB2B USP49 VASH2 VAV2 WNK3 XPR1 ZBED4 ZBTB8A ZDHHC15 ZFP69 ZNF280C ZNF300 ZNF445 ZNF616 ZNF678 ZNF711 ZSCAN2 ZWILCH

Column: 42003_2022_4028_MOESM4_ESM.xlsx-Supplementary_Data_6-Unnamed_3
Caption: A supervised machine learning classifier based on XGBoost33 and **1**  Supplementary Data 1-10
Genes (102): ACVR2A AP3M1 ARRDC3 BCL9 CAPRIN1 CDC42EP3 CDH2 CEP170 CERS6 CGGBP1 CLASP1 CREB1 CRMP1 CTDSPL2 DAAM1 DCX DHX57 DPYSL3 DYNC1I2 EIF3L EIF4G2 ELOVL6 EPC1 EPHB2 FAM117B FUBP1 GFPT1 GSTA4 HDAC2 HNRNPAB IDH1 IGSF3 JPT1 KDM1A KDM5B KHDRBS1 KLF7 MAP1B MAP2 MFAP3 MLLT3 MYCN NKAIN1 NKIRAS2 NOL4L NRAS NT5DC2 NUP153 ODC1 PAK2 PANK3 PANX1 PAPOLG PBRM1 PCGF3 PGD POLR2B PPP2R5E PRR3 PRRC1 PTBP2 PUM1 PYGO1 RFX7 RNF2 RNF38 RSPRY1 SCYL2 SEC31A SF3B3 SLC39A6 SMAP1 SMARCAD1 SOX11 SP4 SPAST SQLE SRPK1 ST8SIA2 SUPT20H TAF2 TEX10 TNPO3 TOP2B TOPBP1 TRIM24 TUBB UBE2J1 UGGT1 WDCP WDR82 WNK3 XPO5 XPR1 ZBTB8A ZC4H2 ZDHHC15 ZFP30 ZNF280C ZNF445 ZNF512 ZWILCH

Column: 42003_2022_4028_MOESM4_ESM.xlsx-Supplementary_Data_6-Unnamed_5
Caption: A supervised machine learning classifier based on XGBoost33 and **1**  Supplementary Data 1-10
Genes (100): ABLIM2 ACSL6 AGBL4 AK5 APOD ARHGAP26 BCL2L2 CA11 CAMK2A CAMTA2 CBX6 CHN1 CMTM4 CNNM1 CNTNAP1 COBL CREG2 CSRP1 CTSB CX3CL1 CYP46A1 DAAM2 DGKB DMTN DUSP3 ETS2 EXTL1 FBXL16 FBXO2 FGF1 GPR37L1 GRAMD2B GRIN2A HABP4 HDAC11 HLF HSPB8 ICAM5 IQSEC1 ITM2C KCNAB2 KSR2 LGI3 LHPP LYNX1 MAOB MAP1A MAPT MBP ME1 MFAP3L MT3 NALCN NCEH1 NDRG4 NRGN P2RX7 PACSIN1 PADI2 PAQR6 PINK1 PITPNM3 PLEKHB1 PLLP PMP2 PPP2R2C PPP4R4 PRKCG PRNP PTPRN RANBP3L RAPGEF4 RASGEF1A RASGRF2 REPS2 RGS4 RPH3A SCN2B SEC14L2 SGTB SIRPA SKAP2 SLC12A5 SLC1A2 SLC25A18 SLC60A1 SPARCL1 SYN1 TACC1 TF THY1 TMEM38A TOM1L2 TPPP TRPM2 TSPYL2 TUBA4A TUBG2 VXN ZMAT3

Column: 42003_2022_4028_MOESM4_ESM.xlsx-Supplementary_Data_6-Unnamed_7
Caption: A supervised machine learning classifier based on XGBoost33 and **1**  Supplementary Data 1-10
Genes (102): ABLIM2 ACSL6 ADAM11 ADAP1 AGT ALDOC APOD ASPHD1 ATP1B1 BSN CA11 CAMK2A CAMTA2 CASKIN1 CBX6 CEND1 CEP170B CLSTN1 CNTNAP1 COBL CPLX1 CTSB CYP46A1 DCAF6 DMTN DNM1 DTNA FBXL16 FMNL1 GABRA1 GNG3 GPR155 GPR162 GPR37L1 GPRASP1 GRIN2A HLF HPCAL4 KCNMA1 KIAA0513 KNDC1 LYNX1 MAP1A MAP3K5 MBP MICAL2 MINK1 NALCN NCEH1 NDRG4 NPTN PACSIN1 PANX2 PHYHIP PINK1 PITPNM2 PITPNM3 PPP2R2C PRKCG PRNP PRRT1 PTPRN RAP1GAP2 RAPGEF4 RAPGEFL1 RASGEF1A RASGRF1 REPS2 RPH3A SCN2B SGTB SHANK1 SHFL SHISA4 SIRPA SLC12A5 SLC4A10 SLC60A1 SPARCL1 SPRYD3 ST6GALNAC6 STX1B SV2B SYN1 SYN2 SYNGR1 SYP SYPL1 SYPL2 THY1 TMEM38A TMEM59L TOM1L2 TPPP TRPM2 TSPAN7 TUBA4A TUBG2 UNC80 VAMP2 VXN YWHAH

Column: 42003_2022_4028_MOESM4_ESM.xlsx-Supplementary_Data_6-Unnamed_9
Caption: A supervised machine learning classifier based on XGBoost33 and **1**  Supplementary Data 1-10
Genes (100): AARS1 ABCA2 ABCA8 ADAMTS4 ANKRD40 ASPA ATP10B BEST1 C10orf90 C21orf91 CAPN3 CARNS1 CBX7 CD22 CDH19 CERCAM CLDND1 CLMN CMTM5 CNDP1 CNP CNTN2 CPM CTNNA3 DBNDD2 DEPTOR DOCK5 ELMO1 ELOVL1 ENDOD1 ENPP2 ERBB3 EVI2A FA2H GALNT6 GJB1 GLDN GPR37 GSN HAPLN2 HHATL HHIP ICOSLG IPO13 JADE2 KIF13B KLK6 LANCL1 LDB3 LGI3 LIPE MAG MAL MAN2A2 MAP6D1 MOG MYRF NFASC NINJ2 NIPAL3 NPC1 OPALIN OTUD7B PADI2 PIP4K2A PLAAT3 PLD1 PRR18 PRRG1 PRUNE2 PXK QDPR RASGRP3 RNF220 RTKN SEC14L5 SEMA3B SEMA4D SEPTIN4 SGK2 SH3PXD2A SH3TC2 SIK3 SLC12A2 SLC31A2 SLC44A1 SLC5A11 SLC6A12 SLCO1A2 SORT1 SPTLC2 SUN2 SYNJ2 TF TMEM144 TMEM63A TRAPPC10 TSR2 TTYH2 USP54

Column: 42003_2022_4028_MOESM4_ESM.xlsx-Supplementary_Data_6-Unnamed_11
Caption: A supervised machine learning classifier based on XGBoost33 and **1**  Supplementary Data 1-10
Genes (105): ABCA2 ACSL6 AIFM3 ALDH1A1 ALDOC AMPD3 APOD ARHGAP26 ASPA BCAS1 BCL2L2 BHLHE41 CA11 CA2 CARNS1 CDK18 CHN1 CMTM5 CNP CNTNAP1 COBL CPEB1 CPLX1 CPM CSRP1 DAAM2 DBNDD2 DGKB EEIG1 ENPP2 ERBB3 ETNPPL EVI2A FA2H FBXO2 FDXACB1 FGF1 FXYD1 GFAP GNPTG GPR158 GPR37L1 GRAMD2B GSN HABP4 HDAC11 HSPA2 HSPB8 IFIT1 JADE2 KCNJ10 KLK6 LGI3 MAG MAL MAP3K5 MAP7 MBP MFAP3L MOG MT3 MYH14 MYRF NACC2 NDRG2 NIPAL3 OGDHL OPALIN P2RX7 PACSIN1 PADI2 PAQR6 PAQR8 PLAAT3 PLEKHB1 PLLP PLP1 PLXNB3 PPP4R4 PTGDS PYGM RAPGEF4 RTKN S100B SCN2B SEMA4D SEPTIN4 SEPTIN8 SIRPA SLC25A18 SLCO1A2 TACC1 TEF TF TMBIM1 TMEM144 TMEM63A TPPP TSPYL2 TTYH2 TUBA4A UGT8 ZBTB7A ZCCHC24 ZNF483

Column: 42003_2022_4028_MOESM4_ESM.xlsx-Supplementary_Data_7-Unnamed_1
Caption: A supervised machine learning classifier based on XGBoost33 and **1**  Supplementary Data 1-10
Genes (82): ACAD9 ATP5F1A ATP5F1B ATP5F1C ATPAF2 BCS1L COA3 COA5 COA6 COA7 COQ2 COQ3 COQ4 COQ7 COX14 COX15 COX18 COX19 COX4I1 COX5B COX6A1 COX6B1 COX6C COX7B COX7C COXFA4 CYC1 ECSIT FDX1 FDXR FOXRED1 GLRX5 IBA57 ISCA1 ISCA2 ISCU LYRM4 NDUFA1 NDUFA10 NDUFA11 NDUFA2 NDUFA3 NDUFA6 NDUFA8 NDUFA9 NDUFAF1 NDUFAF3 NDUFAF5 NDUFAF6 NDUFAF7 NDUFB10 NDUFB11 NDUFB2 NDUFB3 NDUFB4 NDUFB5 NDUFB6 NDUFB7 NDUFB8 NDUFB9 NDUFC1 NDUFC2 NDUFS1 NDUFS2 NDUFS3 NDUFS5 NDUFS7 NDUFS8 NDUFV2 NFU1 NUBPL PDSS2 PET117 PTCD1 SCO1 SDHA SDHD TIMMDC1 UQCR10 UQCRB UQCRC2 UQCRFS1

Column: 42003_2022_4028_MOESM4_ESM.xlsx-Supplementary_Data_7-Unnamed_3
Caption: A supervised machine learning classifier based on XGBoost33 and **1**  Supplementary Data 1-10
Genes (116): ACTN1 ACTN2 ADAMTS8 AGBL4 AK5 ANO3 ARHGAP32 ARNT2 ARPP19 ASB2 ATL1 ATRNL1 B3GALT2 BCL11A BEND5 C1orf115 CACNA2D3 CACNB1 CACNG3 CAMK1G CAMK2A CAP2 CCDC3 CCNA1 CDH9 CDKL5 CHN1 CHRM1 CPNE5 CRACDL CRIP2 CSRNP3 CTXN1 CXCL14 CYP46A1 DPF1 DPYSL4 EGR3 EPHB6 ETV6 EXTL1 FLRT2 FOXG1 FYRD1 GABRA4 GDA GNPTAB GRIA3 HLF INF2 KALRN KCNB1 KCNF1 KCNJ4 KCNS2 KCNT2 KCTD1 KHDRBS3 LDB2 LHX2 LHX6 LMO3 LMO4 LNX1 LRRC4C LRRC8B LRRTM4 LZTS1 MATK MCTP2 MGAT5B MRTFB NDFIP2 NECAB1 NECTIN3 NETO1 NGEF NLK NPY1R NPY5R NRGN NTN4 OSBPL3 PARM1 PCDH10 PCDH9 PCSK1 PDE2A PDE8B PDP1 PLCB1 PLK2 PRKAR2B PRKCB RAB11FIP4 RARB RASGRF2 RBM24 RGS4 RORB RXFP1 SCAI SEPTIN5 SERPINI1 SHC3 SLIT1 SMAD3 SMIM43 SNTB2 STAT6 STRN4 SYT16 SYT5 TESPA1 THRB TMEM268
